Paper: PMC7812257
Gene lists read by software from the paper's tables and supplementary files (Rummagene). Names were converted to human gene symbols, whatever the organism studied; row order is not kept.

Column: JCMM-25-763-s003.xlsx-TCMR-Table_S1_DEGs_of_TCMR_group
Caption: 740 and 231 DEGs were identified in the TCMR and ABMR groups, respectively (Table **S1**)  Table S1  Click here for additional data file
Genes (726): ABCA8, ABHD3, ABRACL, ACAP1, ACTB, ADAMDEC1, ADAP2, ADPGK, AIF1, AIM2, AKNA, ALOX5AP, AMMECR1, AMOT, AMPD3, ANLN, ANPEP, AOAH, AP1G2, APBB1IP, APOBEC3B, APOC1, APOL1, APOL2, APOL3, APOL4, APOL6, AQP4, ARAP2, ARHGAP15, ARHGAP18, ARHGAP25, ARHGAP30, ARHGAP45, ARHGAP9, ARHGDIB, ARHGEF18, ARL4C, ARMH1, ARPC1B, ARPC5, ARRB2, ASPHD2, ASPM, ATF5, ATP11C, ATP2A3, ATP2B1, ATP8B2, B3GALT2, BANK1, BASP1, BATF, BATF2, BAZ1A, BCAT1, BCL11B, BCL2A1, BIRC3, BLNK, BMAL2, BORA, BST2, BTK, BTLA, BTN2A2, BTN3A1, BTN3A2, BTN3A3, BUB1, C1QA, C1QB, C1QC, C1RL, C1orf162, C2, C3AR1, CA4, CAMK1D, CAP1, CAPG, CAPZA1, CARD16, CARD9, CASP1, CASP4, CCDC88C, CCL13, CCL18, CCL19, CCL2, CCL21, CCL3, CCL5, CCL8, CCR1, CCR2, CCR5, CCR7, CD14, CD163, CD2, CD200, CD209, CD247, CD27, CD300A, CD38, CD3D, CD3E, CD3G, CD4, CD40, CD44, CD48, CD52, CD53, CD6, CD68, CD69, CD72, CD74, CD83, CD84, CD86, CD8A, CDC25B, CDC42SE1, CDC42SE2, CDC7, CDCA7, CDK1, CEBPA, CEMIP2, CENPA, CENPK, CENPU, CEP55, CFB, CFD, CHI3L1, CHST11, CILP, CKS2, CLEC10A, CLEC12A, CLEC2B, CLEC2D, CLEC4A, CLEC4E, CLEC7A, CLIC1, CLIC2, CMIP, CMPK2, CMTM6, CMTM7, CORIN, CORO1A, COTL1, COXFA4L3, CPNE4, CR1, CRIP1, CRLF3, CRTAM, CSF1R, CSF2RA, CSF2RB, CST7, CSTA, CTHRC1, CTSC, CTSH, CTSS, CTSZ, CX3CR1, CXCL10, CXCL11, CXCL13, CXCL9, CXCR4, CXCR6, CYBA, CYBB, CYRIB, CYSLTR1, CYTIP, DAPK1, DAPP1, DDX60, DEF6, DENND2D, DHRS7C, DHRS9, DLGAP5, DLK1, DMXL2, DOCK10, DOCK11, DOCK2, DOCK8, DPEP2, DPYD, DPYSL4, DRAM1, DTX3L, DUSP2, DUSP4, ECRG4, EDEM1, EGR2, ELF4, EMB, EML4, EMP3, ENPP2, ENTPD1, EOMES, EPB41L3, EPSTI1, ERAP2, ETS1, EVI2A, EVI2B, EVL, EZH2, F13A1, FAM107B, FAM111A, FAM81B, FAS, FASLG, FBXO40, FBXO5, FCER1G, FCGR1A, FCGR3A, FCN1, FCRL3, FERMT3, FGL2, FKBP11, FLI1, FNBP1, FOLR2, FPR3, FSD2, FXYD5, FYB1, FYB2, GBP1, GBP2, GBP3, GBP4, GBP5, GCH1, GCNT1, GCSAM, GIMAP2, GIMAP4, GIMAP7, GLCCI1, GLIPR1, GMFG, GOLM1, GPR160, GPR171, GPR18, GPR183, GPR34, GPR65, GPSM3, GZMA, GZMB, GZMH, GZMK, HACD4, HAPLN3, HAVCR2, HCK, HCLS1, HCST, HENMT1, HEY2, HHEX, HLA-A, HLA-B, HLA-C, HLA-DMA, HLA-DMB, HLA-DOA, HLA-DPA1, HLA-DPB1, HLA-DQA1, HLA-DQB1, HLA-DRA, HLA-DRB1, HLA-DRB4, HLA-DRB5, HLA-E, HLA-F, HLF, HMGCS2, HMMR, HMOX1, HS3ST3B1, HSD11B1, ICAM1, ICOS, IDO1, IER2, IFI16, IFI30, IFI35, IFIH1, IFIT2, IFIT3, IFNAR2, IFNG, IGFBP2, IGFLR1, IGSF10, IGSF6, IKBKB, IKZF1, IKZF3, IL10RA, IL13RA1, IL16, IL18, IL18BP, IL23A, IL2RB, IL32, IL4R, IL7R, INPP5D, INTS6L, IPCEF1, IQGAP2, IRAG2, IRAK4, IRF1, IRF4, IRF7, IRF8, IRF9, ISG15, ISG20, ITGA4, ITGAL, ITGAM, ITGB2, ITGB7, ITK, JAK3, JAKMIP1, JAML, JCHAIN, JPT1, KCNA3, KCNIP2, KCNMA1, KIF11, KIF20A, KLHL6, KLRB1, KLRC1, KLRC3, KLRD1, KLRG1, KNL1, KNTC1, KY, KYNU, LAG3, LAIR1, LAMP3, LAP3, LAPTM5, LASP1, LAT, LBR, LCK, LCP1, LCP2, LEF1, LGALS2, LILRB2, LILRB4, LIPA, LITAF, LPCAT1, LPXN, LRRC10, LST1, LY75, LY86, LY96, LYN, LYST, LYZ, MAF, MAFB, MAN2A1, MAN2B1, MAP3K1, MARCKS, MCOLN2, MCTP1, MCUB, MFSD1, MICAL1, MIS18BP1, MKI67, MLKL, MMP9, MNDA, MPEG1, MPZL3, MRC1, MREG, MS4A1, MS4A4A, MS4A6A, MS4A7, MSL3, MSR1, MTHFD1L, MVP, MYC, MYD88, MYO1F, MYO5A, MYOC, MZB1, N4BP2L1, NAAA, NABP1, NBEAL2, NCAPG, NCF2, NCF4, NCKAP1L, NDC80, NECAP2, NEGR1, NFATC2, NFE2L3, NKG7, NLRC3, NLRC5, NMI, NNMT, NOD2, NPL, NPPB, NRROS, NUP210, OAS1, OTULINL, P2RY10, P2RY13, P2RY14, P2RY6, P2RY8, PABPC1L, PAIP2B, PAPLN, PARP12, PARP14, PARP15, PARP9, PASK, PATL2, PBX4, PCED1B, PCLAF, PDCD1LG2, PDGFRL, PFN1, PGM2L1, PHACTR3, PIK3AP1, PIK3CD, PIK3CG, PIK3R5, PILRA, PIM2, PIP4K2A, PLA1A, PLA2G7, PLAAT2, PLAAT4, PLAC8, PLCG2, PLEK, PLEKHO1, PLEKHO2, PLSCR1, PLTP, PLVAP, PLXNC1, PMAIP1, PMCH, PNP, POU2AF1, PPP1R16B, PPP1R18, PPP1R1A, PRC1, PRDM1, PRDM8, PRELID2, PREX1, PRF1, PRKCB, PRKCD, PRPS2, PRSS23, PSMB8, PSMB9, PSME1, PSME2, PSTPIP2, PTGER4, PTPN22, PTPN6, PTPN7, PTPRC, PTPRJ, PYCARD, QPCT, RAB27A, RAB31, RAB8B, RAC2, RAP2B, RARRES1, RASAL3, RASGRP2, RASSF2, RASSF5, RBM47, RCC2, RESF1, RET, RFX5, RGS1, RGS10, RGS18, RGS19, RGS4, RHBDF2, RHOH, RHOU, RIPOR2, RNASE6, RNASET2, RNF149, RNF166, RNF213, RPS6KA1, RRM2, RTN1, RTP4, S100A11, S100A9, SAMD3, SAMD9, SAMD9L, SAMHD1, SAMSN1, SASH3, SCIMP, SCN7A, SEC14L5, SEL1L3, SELL, SELPLG, SEMA4A, SEMA4D, SEPTIN1, SERP1, SERPINA1, SERPINB9, SERPINE1, SFRP1, SFT2D2, SH2D1A, SH2D2A, SH3BGRL3, SH3BP1, SHISA3, SHTN1, SIGLEC1, SIGLEC10, SIRPG, SIT1, SKAP1, SKAP2, SLA, SLA2, SLAMF1, SLAMF6, SLAMF7, SLAMF8, SLC15A3, SLC16A3, SLC20A1, SLC27A2, SLC38A6, SLC39A8, SLC40A1, SLC7A7, SLCO2B1, SLFN12, SMAP2, SMCO1, SNX10, SOAT1, SOCS1, SOCS3, SORL1, SP110, SP140L, SPINT2, SPOCK2, SPX, SRGN, ST3GAL5, ST8SIA4, STAB1, STAT1, STAT2, STAT4, STAT5A, STEAP2, STK17A, STK17B, STK26, STK4, SUSD3, SYK, TACC3, TAGAP, TAP1, TAP2, TAPBP, TASL, TBC1D10C, TBX21, TCF7, TENT5B, TEP1, TESPA1, TET3, TFEC, THEMIS, THEMIS2, THY1, TIAM1, TIGIT, TIMD4, TIMP1, TIPE2, TKTL1, TLL2, TLR1, TLR10, TLR2, TLR8, TMEM176B, TMEM243, TMPO, TMSB10, TNC, TNF, TNFAIP2, TNFAIP3, TNFAIP8, TNFRSF10A, TNFRSF17, TNFRSF9, TNFSF13B, TOP2A, TPM3, TPM4, TRABD2A, TRAF1, TRAF3IP3, TRAF5, TRAT1, TRERF1, TRIM14, TRIM22, TRIM59, TRPV2, TTC39C, TUB, TXK, TYMP, TYMS, TYROBP, UBE2L6, UCP2, UGCG, VAMP5, VAMP8, VAV1, VAV3, VCAM1, VIT, VNN2, VOPP1, VSIG4, WARS1, WDFY4, WIPF1, ZAP70, ZBED2, ZC3HAV1, ZNF217, ZNF267, ZWINT

Column: JCMM-25-763-s003.xlsx-ABMR-Table_S1_DEGs_of_ABMR_group
Caption: 740 and 231 DEGs were identified in the TCMR and ABMR groups, respectively (Table **S1**)  Table S1  Click here for additional data file
Genes (224): AIF1, AIM2, AKNA, AOAH, APBB1IP, ARHGAP45, ARHGAP9, ARL4C, ARPC1B, BCL11B, BCL2A1, BLNK, BTN3A2, BTN3A3, C1QC, C1orf162, C2CD4B, C3AR1, CARD16, CASP1, CASP4, CCDC88C, CCL19, CCL2, CCL3, CCL5, CCL8, CCR2, CCR5, CD2, CD200, CD3D, CD40, CD44, CD48, CD52, CD53, CD69, CD74, CD83, CD86, CD8A, CEBPA, CLEC10A, CLEC7A, CORO1A, COTL1, COXFA4L3, CRTAM, CSF2RB, CST7, CSTA, CTSC, CTSS, CX3CL1, CX3CR1, CXCL10, CXCL11, CXCL9, CYBB, CYTIP, DENND2D, DLK1, DOCK10, DOCK2, DOCK8, DRAM1, EGR2, EIF1AY, EPSTI1, ERAP2, EVI2A, FCER1G, FCGR1A, FCGR3A, FCN1, FCRL3, FGL2, FPR3, FYB1, GBP1, GBP2, GBP3, GBP4, GBP5, GCH1, GGH, GIMAP2, GMFG, GNLY, GOLM1, GPR171, GPR18, GPR65, GZMA, GZMB, GZMH, GZMK, HCK, HCLS1, HCST, HLA-A, HLA-B, HLA-C, HLA-DMA, HLA-DMB, HLA-DOA, HLA-DPA1, HLA-DPB1, HLA-DQA1, HLA-DQB1, HLA-DRA, HLA-DRB1, HLA-DRB5, HLA-F, HMOX1, ICAM1, IDO1, IFI30, IFIH1, IFIT3, IGSF6, IKZF1, IL18BP, IL2RB, IL32, IRF1, IRF8, IRF9, ISG20, ITGA4, ITGAL, ITGAM, ITGB2, ITK, JAK3, KLRB1, KLRC1, KLRD1, KLRF1, KYNU, LAMP3, LAPTM5, LCK, LCP1, LCP2, LEF1, LGALS2, LILRB2, LILRB4, LST1, LY75, LYN, LYZ, MCUB, MEOX1, MLKL, MMP9, MNDA, MPEG1, MS4A6A, MS4A7, NABP1, NFE2L3, NKG7, NLRC5, NMI, PARP14, PARP9, PCLAF, PLA1A, PLAAT4, PLEK, PMAIP1, PRDM1, PRF1, PRKCB, PSMB8, PSMB9, PTPRC, QPCT, RAC2, RASSF2, RBM47, RGS10, RIPOR2, SAMD3, SASH3, SERPINA1, SERPINB9, SHISA3, SKAP1, SLA, SLAMF7, SNX10, STAT1, STK17B, STK26, TAGAP, TAP1, TAP2, TBX21, TFEC, TFPI2, THEMIS, THY1, TLR2, TLR8, TM4SF18, TNC, TNF, TNFAIP2, TNFAIP3, TNFRSF4, TNFRSF9, TNFSF13B, TOP2A, TRAF3IP3, TRIM14, TYMS, UBE2L6, VAMP8, VCAM1, WARS1
